Source: Rummagene, which extracts columns of genes from supplementary tables. Genes are given as human symbols even where the study used another organism, and not in the table's order.

Genes (196): CIMAP1B, PRSS33, GHRL, BEX4, STAT5B, VSIG1, VEGFA, RPS6KA2, HORMAD1, SIGLEC8, HRH4, SH3TC1, ALG14, F2RL1, NBEA, ASRGL1, CNTLN, SSPN, PDK3, GNAI1, FKBP1A, TOR1AIP2, ZNF404, CCDC152, SORD, KIT, NIPAL2, SOWAHC, ZNF839, HDLBP, SLC44A5, ABCC6, DBN1, ARMCX2, CLC, FMNL3, DACH1, RBP7, NCAM1, TRNT1, SPON1, ASPH, LPAR1, ARHGAP32, DTX1, PPARA, LRRC28, P2RX1, CKS2, SAC3D1, NR1H3, SLC35G1, PDIA5, OLIG1, COBLL1, SIGLEC16, PCMTD1, ACP3, LRRC37A3, ETNK1, LDB2, TMEM88, ZNF578, DUT, MDFIC, GON7, DPH6, ARSA, HDAC9, STAB1, UPB1, ADAMTS6, AIF1, KCNMA1, UBE2Q1, DAGLB, SH3RF3, SPATA20, TDRD9, FLVCR1, MICAL3, SH3RF1, LIN7A, SCML1, SPATS2, PUDP, ZBED3, EXPH5, ZNF568, TMEM80, GPR162, UBE2J1, DCBLD2, KCNJ10, ARK2C, TNFSF15, PLEKHA7, CATSPER2, EPS8, CYP2E1, CMTM4, TMEM144, CLEC4D, SCN3A, BCAT1, VSTM1, KLF5, HDDC2, PRMT3, LPAR2, C4orf33, ZNF320, PGBD4, KANSL1, SLC6A12, TXLNB, CHD7, IFNAR1, ORAI2, OLIG2, STXBP5, NT5E, ZDHHC21, PRICKLE1, NRCAM, CXCL3, NCAPH2, PPFIA4, FES, KIF13A, ZNF473, SCO2, SMPD3, ACVR1C, LMOD3, IFTAP, NHS, ZBTB47, HOOK1, NFYA, SIN3B, PGAP6, BAG4, CACNG6, TMTC2, AFAP1, OSBPL1A, ZNF347, IL23A, PLAUR, COPA, LPGAT1, PARVG, MBD5, GPR55, ADAMTS1, SPRED1, SIRPG, TCAIM, DDX28, ZC3H12C, RABL6, ASF1B, ADGRD1, GPR82, CEP83, MMP25, ARHGEF10L, CCL23, MMP28, CXXC5, NEFH, CDT1, CPED1, KRT23, SLC35A2, SLC49A4, FGD6, GPR84, NID1, NEGR1, CHI3L2, ZNF594, ST6GALNAC3, LARP1B, LGALS12, TMEM45B, NEFL, CD9, SLC2A5, PNKD, RBM11, ROBO1, LRRCC1, PTX3, BACE2
Column: ppat.1004345.s004.xlsx-Supplementary_Table_S2_293_UP_i-Gene_Symbol
Caption: 499 annotated transcripts that were differentially expressed between subsets (listed in Tables S1 and **S2**)  Full list of genes increased in PPs compared to VNPs by microarray, representing 293 annotated transcripts that were differentially expressed between subsets. (XLSX)  Click here for additional data file

Genes (195): ZNF577, SLC3A1, AGPAT4, ITGB3, GATA6, BBIP1, ITGB1, TCEA1, BBOF1, RBM14, TNFSF9, ALPK2, NSF, PSIP1, STYK1, FRMD3, SYTL3, RNASEH1, BBS7, FAM162A, NUAK1, TENT5C, GNAO1, PROS1, RBL1, RSU1, SCN8A, FBXO32, NKTR, SATB2, SYTL2, PLEKHA2, FUBP3, ATPSCKMT, FBXW2, GFM1, MXRA7, F13A1, MRE11, SLC17A5, PPBP, TFAP2A, IQGAP2, CBR4, PZP, ARHGEF12, PRSS23, ATM, THADA, PF4V1, PDGFD, ZBTB7A, CDC14B, FGF2, NCKAP1, CWF19L1, MYOT, ELOVL7, TREML1, MMD, SESN3, MPL, NRG1, NAPB, TIMM8A, PLD1, MCTP1, RNASE1, CCDC91, SARDH, INTS14, CADM1, TSPAN2, DNAJC24, CCDC32, EGFL6, ICAM4, CTSB, AKT3, FGFR2, HSPD1, TARP, SPEF2, GNAZ, ORMDL1, FUS, CIMAP2, PREPL, TGIF1, SMAD1, CHD2, PDGFA, KLRG1, RNF125, ZNF280C, ZBTB39, DDX17, DTWD1, FIGN, PAPOLA, FOLR3, IFT80, TMCC2, EIF5A, TRPC3, MLF1, TFPI, PEAR1, RAPGEF2, CTDSPL, PCYT1B, HYCC2, KIF1B, UBE2D3, SCUBE3, ZBTB44, MBTD1, EPB41L4A, MRPL30, CLEC2D, MAF, FECH, GOLGA4, CTTN, DES, ZNF814, UBE2H, COPA, ZBTB1, LOC389831, THRAP3, TNFRSF9, TUBB1, PLA2G4C, SLC14A1, MARK3, C1orf198, GLB1L3, ARHGAP6, SLC1A7, LRRFIP2, SLC35G2, SNX24, ZNF589, ZNF43, MYNN, OSBP, SRGAP2, MYLK, RICTOR, NXPE3, TRMT2B, OARD1, MPHOSPH8, TTLL3, A2M, HLA-DPB1, NF1, OSBP2, ZNF532, TPBG, GYPB, AVPR1A, SYNM, SLAIN2, SLC8A3, TLK1, PGM5, SAMD3, CLU, SV2C, DNAJC6, SH3RF2, ZNF208, IL23A, ATXN1, SLC2A1, PHACTR2, ANP32E, UBE3B, ATP5F1E, SHOX2, HIVEP3, C1orf21, NPHP1, TMPRSS3, EHD3, FAM3B, HELLS, XK, ZNF440, CABP5, GREB1, RALGAPA1, VWDE
Column: ppat.1004345.s003.xlsx-Supplementary_Table_S1_476_UP_i-Gene_Symbol
Caption: PPs reciprocally representing 499 annotated transcripts that were differentially expressed between subsets (listed in **Tables S1**)  Full list of genes increased in VNPs compared to PPs by microarray, representing 476 annotated transcripts that were differentially expressed between subsets. (XLSX)  Click here for additional data file

Paper: PMC4148445
